Paper: PMC12289510
Source: Rummagene, which extracts columns of genes from supplementary tables. Genes are given as human symbols even where the study used another organism, and not in the table's order.

Column: fimmu-16-1609116.nxml-Table_2-Gene
Genes (30): ZNF778, KLK10, KDM7A, RNF43, FZR1, IGF2R, BIN1, PTPRQ, PAQR6, BHLHE41, FAT3, KCNN3, NUP210, SAP18, MRGPRF, OR52E6, MAML3, DKK2, IRAK1, PI4KB, PTPN23, CSNK2A3, INTS9, PLA2G4D, BCL11B, ME3, TMEM204, ZNF717, LEMD3, LMTK1

Column: fimmu-16-1609116.nxml-Table_3-Gene
Genes (28): HMCN2, TMEM82, EFR3B, KCNH4, KLHDC3, PIM1, DISP2, SGTA, CUEDC1, ACKR5, ABTB3, TCF15, PLA2G6, ZAN, IRAK1, GDI1, IGF2, ADAMTS14, ZFTRAF1, BTBD17, CFAP65, OR10H4, BCOR, NXF3, ADGRD2, MOB3C, CACNG8, PHC2
